Gene lists read by software from the paper's tables and supplementary files (Rummagene). Names were converted to human gene symbols, whatever the organism studied; row order is not kept.

Genes (5): IL10 IL4 IL2 CD8A CD4
Column: v1.xml-Table_1-Target

Paper: PMC2945426
